Source: Rummagene, which extracts columns of genes from supplementary tables. Genes are given as human symbols even where the study used another organism, and not in the table's order.

Genes (29): ACSM2A, AGXT, AKR1C2, APOA5, APOC3, ASB13, AZGP1, BBOX1, BHMT2, CYP2A6, CYP2A7, CYP2B6, CYP2C9, CYP3A4, CYP3A7, CYP4F2, F9, FMO5, FXYD2, FXYD6-FXYD2, GLYAT, GNMT, OTC, PAGE2, PLG, RGN, SERPINC1, TSKU, TTR
Column: pone.0308694.s003.xlsx-Up_in_diff-Unnamed_6

Genes (250): A2M, ACTG1, ACTL8, ACTN1, ADAMTS7, ADRM1, ALCAM, ALPL, ANPEP, APH1B, APOBEC3C, APOBEC3G, ARID5A, ATRAID, B3GNT3, BAX, BCL7C, BRI3, BRINP1, BTF3, C18orf32, C19orf25, C2, C6orf89, CA12, CA9, CAMK2N1, CCDC80, CCDC88B, CCRL2, CD109, CD70, CD9, CDK18, CFLAR, CHI3L1, CLCA2, CLIC1, CLMB, CMPK1, COL5A1, COMMD6, COPS3, COX17, CP, CRACDL, CRTAP, CST3, CTDNEP1, CTSD, CTSL, CYP4F22, DARS1, DMKN, DNAJC4, DPT, DUSP23, ECM1, EHBP1L1, EIF1AX, EMC7, EMP3, ETS2, F2R, FAM180A, FHL2, FKBP11, FKBP1A, FKBP2, FKBP8, FLNA, FN1, FXYD5, GABARAPL2, GALNT5, GNG5, GPR87, GPR88, GYPC, HCFC1R1, HNRNPA1, HOMER3, IDH2, IFI27, IFI27L2, IGFBP2, IGFBP3, IGFBP6, IGFBP7, IRS1, ISCA1, ITGA3, ITM2A, ITM2B, ITPKA, JOSD2, KCTD14, KDELR3, KRT6A, LAD1, LGALS1, LGR4, LIF, LIMS2, LMCD1, LMNA, LRRC75A, LRRFIP1, LUM, MAGEA1, MALSU1, MARCKSL1, MDK, MLPH, MMP14, MMP2, MOXD1, MRPL13, MSRB2, MYH14, MYL6B, MYRF, NACA, NBEAL1, NBL1, NDFIP1, NEK7, NME4, NOP53, NPM1, NPM3, NPTX2, NRN1, NUDT14, NXPH4, OLFM2, OLFML2A, PAFAH1B3, PAQR5, PCBP4, PCDH7, PCOLCE, PDLIM7, PDZK1IP1, PGC, PHLDA1, PHLDA3, PKM, PLA1A, PLAUR, PLCD3, PLEKHA4, PLIN2, PLIN3, PLP2, PPM1A, PPP1R14B, PRDX5, PRICKLE3, PTPRN, RAB13, RAC2, REPS2, RGCC, RGS10, RGS19, RIN1, RPL12, RPL18, RPL18A, RPL29, RPL3, RPL36A, RPL36A-HNRNPH2, RPL5, RPS11, RPS18, RPS26, RPS4X, RPS7, S100A11, S100A2, S100A4, SCP2, SDC3, SDR16C5, SEC11C, SELENOS, SERPINE2, SERPINH1, SFXN3, SLC12A8, SLC25A6, SLC29A1, SLC39A1, SLC39A13, SLC39A9, SLC40A1, SLC75A1, SLC9A1, SOD1, SOX12, SPARC, SPATS2L, SPCS1, SPRED1, SPX, SRRM3, SUGCT, SULT1E1, SUSD2, SYNGR1, SYTL1, TAGLN2, TBC1D16, TBX3, TCEAL2, TCN2, TGM2, TLE2, TMBIM6, TMEM14B, TMEM171, TMEM176A, TMEM176B, TMEM18, TMEM230, TMEM245, TMSB10, TNNT1, TOB2, TPM3, TPM4, TRIM47, TRIP6, TSPO, TTC22, UBB, UBC, UNC13D, USP7, VASP, VCP, VEGFB, VWCE, ZNF358, ZNF385B, ZNF581, ZP1, ZYX
Column: pone.0308694.s003.xlsx-Down_in_diff-Unnamed_6

Paper: PMC11554142
